Paper: PMC9754718
Gene lists read by software from the paper's tables and supplementary files (Rummagene). Names were converted to human gene symbols, whatever the organism studied; row order is not kept.

Column: fonc-12-1030786.nxml--Gene_mutation
Caption: Variants of unknown significance (VUS) somatic mutations are presented in **Table 2**  Somatic mutations of uncertain significance (VUS) identified in patients with HGSCROS1CCNE1MEN1c.563C>T: p.Pro188Leu chr6: 64575454G>ATP53exon5: c.552_553del: p.Asp184fsexon7: c.685_690del p.Cys229_Thr230delPTENATMFGFR3MSH2c.1045C>G p.Pro349Alachr2: 47643537C>GNOTCH1exon21: c.3395G>A: p.Arg1132Hisexon14: c.2353G>A: p.Gly785SerMYCIDH1KMT2Cexon56: c.14358 T>G: p.Tyr4786TerARc.1208 C>T: p.Ala403Val chrX: 66766196 C>Texon1: c.1174 C>T: p.Pro392SerRAD51c.197C>T p.Thr66MetRAD50c.130A>T: p.Thr44Ser chr5:131894976A>Tc.1636-3T>Gchr5:131927566T>GCHEK2BRCA2exon11: c.3985A>G: p.Arg1329GlyJAK2KDRPALB2BCL2CHECK1MSH6BRCA1MYC1CTNNB1FANCLPDGFRASTK11
Genes (27): ROS1 MSH6 STK11 TP53 ATM BRCA2 MSH2 KDR JAK2 BCL2 RAD50 RAD51 AR BRCA1 KMT2C CTNNB1 PDGFRA PALB2 CHEK2 CCNE1 IDH1 PTEN FGFR3 MEN1 NOTCH1 MYC FANCL

Column: DataSheet_1.docx-0-AKT1
Caption: Fisher Scientific, Waltham, MA, USA., for the 58 targeted genes that are presented in **Supplementary Table 1**  Click here for additional data file
Genes (5): BCL2 ALK BRAF ATM AR

Column: DataSheet_1.docx-0-BRCA1
Caption: Fisher Scientific, Waltham, MA, USA., for the 58 targeted genes that are presented in **Supplementary Table 1**  Click here for additional data file
Genes (5): BRCA2 CCND1 CCNE1 CDK4 CDK6

Column: DataSheet_1.docx-0-CDKN2A
Caption: Fisher Scientific, Waltham, MA, USA., for the 58 targeted genes that are presented in **Supplementary Table 1**  Click here for additional data file
Genes (5): EGFR ERBB2 CHEK2 CHEK1 CTNNB1

Column: DataSheet_1.docx-0-ERBB4
Caption: Fisher Scientific, Waltham, MA, USA., for the 58 targeted genes that are presented in **Supplementary Table 1**  Click here for additional data file
Genes (5): FGFR2 IDH1 FGFR1 ESR1 FGFR3

Column: DataSheet_1.docx-0-IDH2
Caption: Fisher Scientific, Waltham, MA, USA., for the 58 targeted genes that are presented in **Supplementary Table 1**  Click here for additional data file
Genes (5): KDR KIT JUN KMT2C JAK2

Column: DataSheet_1.docx-0-KRAS
Caption: Fisher Scientific, Waltham, MA, USA., for the 58 targeted genes that are presented in **Supplementary Table 1**  Click here for additional data file
Genes (5): MAP2K1 MEN1 MET MDM4 MDM2

Column: DataSheet_1.docx-0-NOTCH1
Caption: Fisher Scientific, Waltham, MA, USA., for the 58 targeted genes that are presented in **Supplementary Table 1**  Click here for additional data file
Genes (5): PIK3CB NRAS PDGFRA PIK3CA PALB2

Column: DataSheet_1.docx-0-PTEN
Caption: Fisher Scientific, Waltham, MA, USA., for the 58 targeted genes that are presented in **Supplementary Table 1**  Click here for additional data file
Genes (5): RB1 RAD51 ROS1 RET RAD50

Column: fonc-12-1030786.pdf-3-Gene
Genes (9): BRCA2 CHEK2 MLH1 ATM MUTYH APC BRCA1 BRIP1 MSH2
